Paper: PMC9942504
Source: Rummagene, which extracts columns of genes from supplementary tables. Genes are given as human symbols even where the study used another organism, and not in the table's order.

Column: cmar-15-147.nxml--Unnamed_0
Caption: to significant (P = 0.07). Subsequent univariate and multivariate analyses on mutational status in **Table 3**  Univariate and Multivariate Anlayses of Prognosis Based on Mutational StatusHR (95% CI)TTNWTMutCOL11A1ADGRB3HYDINCOL6A3ERBB4DCDC1MYH7NLRP13MYH15
Genes (10): ADGRB3, COL11A1, COL6A3, DCDC1, ERBB4, HYDIN, MYH15, MYH7, NLRP13, TTN
